Paper: PMC3676858
Gene lists read by software from the paper's tables and supplementary files (Rummagene). Names were converted to human gene symbols, whatever the organism studied; row order is not kept.

Column: ijms-14-10626.pdf-18-Gene_symbol
Genes (10): IL6 DUOX2 ADAM17 KCNAB1 ALDH2 KLRK1 OAS2 RETN CHRM1 GPNMB
